Gene lists read by software from the paper's tables and supplementary files (Rummagene). Names were converted to human gene symbols, whatever the organism studied; row order is not kept.

Genes (14): ABCC9, AKAP9, ANK2, CACNB2, HCN4, KCND3, KCNH2, KCNJ2, KCNQ1, RYR2, SCN10A, SCN5A, SNTA1, TRPM4
Column: 439_2021_Article_2370.nxml--Gene
Caption: Each case included in our study carried one rare variant reported in 20**1**  Genetic data of variantsABCC9CACNB2HCN4KCND3SCN10ASCN5ATRPM4RYR2AKAP9ANK2KCNH2KCNJ2KCNQ1SNTA1

Paper: PMC9522753
